Source: Rummagene, which extracts columns of genes from supplementary tables. Genes are given as human symbols even where the study used another organism, and not in the table's order.

Genes (15): BFSP1, CCDC81, CHAC1, CLEC3A, GPR160, MLANA, MMP1, MPO, MYL3, NPPA, PROKR2, PTX3, SDK1, SUN3, TGM4
Column: 12864_2015_1364_MOESM5_ESM.xlsx-Table_S1-Unnamed_1

Genes (27): CTNNB1, EGR1, ETS1, ETV1, FOS, HIF1A, HMGB1, HOXA10, JUN, JUNB, MEF2C, NFE2L2, NKX2-3, PAX6, RELA, REST, RUNX1, SIX5, SMAD2, SNAI1, SP1, SPDEF, SPI1, SREBF2, STAT3, STAT4, XBP1
Column: 12864_2015_1364_MOESM5_ESM.xlsx-Table_S2-Upstream_Regulator

Genes (31): APC, CSRP3, DEF6, F2RL1, FGFR2, FLNB, FN1, FOSL2, GJA1, GPC1, HGF, HOPX, IGF2, ITGB1BP2, KY, LAMA5, MRAS, MSX1, MYL3, MYOF, MYOG, PLCB1, PTPRA, RXRA, SDC1, SMTN, TGFBR2, TGM2, TMOD1, UCHL1, VCAM1
Column: 12864_2015_1364_MOESM5_ESM.xlsx-Table_S3-Genes

Genes (6): MMP1, MMP13, MMP27, MMP28, MMP7, MMP9
Column: 12864_2015_1364_MOESM5_ESM.xlsx-Table_S4-Genes_in_dataset

Genes (35): ARHGDIA, CARD9, CCR2, CCR5, CD44, CTSG, CXCL8, CYBB, F2RL1, FN1, FOXO3, HCK, HGF, HMOX1, ITGB2, LCP2, LGALS3, LYN, MPO, NCF1, NCF2, NOD1, PLCB2, PRKCD, PTPN6, RAC2, SPI1, SYK, TF, TGM2, TLR4, TXN, UNC13D, VAV2, VCAM1
Column: 12864_2015_1364_MOESM5_ESM.xlsx-Table_S6-Gene

Genes (902): AADAC, ABCA3, ABCA5, ABCB11, ABLIM3, ACAA2, ACLY, ACOD1, ACOX2, ACTG2, ACTN1, ACTR3, ACYP2, ADAM28, ADAM33, ADAM8, ADAMTS15, ADAMTS18, ADAP2, ADGRD2, ADGRG3, ADGRG6, ADI1, ADPRHL1, AGPAT5, AGTPBP1, AK1, AKR1D1, ALDH18A1, ALDH1L2, ALDOC, ALG12, ALKBH5, ALOX5, ALOX5AP, AMH, AMPD1, AMPH, ANG, ANKRD2, ANLN, ANXA2, ANXA7, AOX1, AP2S1, APBB2, APC, AQP1, ARHGAP27, ARHGAP45, ARHGDIA, ARHGDIB, ARIH1, ARIH2, ARL4C, ARNT2, ARPC1A, ARPC1B, ARPC5, ARRDC2, ARSH, ASB12, ASB15, ASB18, ASB2, ASB4, ASB5, ASCC1, ASNS, ASPG, ASS1, ATIC, ATL2, ATN1, ATP10D, ATP1B1, ATP1B4, ATP2A2, ATP6V0D2, ATP6V1A, ATP7A, BAALC, BAIAP2L2, BASP1, BATF3, BBOX1, BCAN, BCHE, BCKDHB, BFSP1, BIN2, BLK, BMP2K, BMPER, BPGM, BPI, BTK, C1QA, C1QB, C1QTNF12, C1R, C1S, C3AR1, CA2, CAD, CADM3, CALB2, CAMK1D, CAND2, CANX, CAP1, CAPG, CAPZA2, CARD11, CARD9, CASS4, CAST, CBFB, CBL, CCDC180, CCN4, CCR2, CCR5, CD180, CD244, CD276, CD300A, CD44, CDC42EP4, CDC73, CDCA7L, CDCP1, CDH2, CEMIP2, CHAC1, CHGB, CHKA, CHL1, CHN2, CHRDL2, CHRM4, CHRND, CHRNG, CHSY3, CIDEA, CIP2A, CIT, CKAP4, CKMT2, CLCN1, CLEC17A, CLEC3A, CLIC2, CLIP4, CLMP, CLTA, CMTM7, CNN2, CNP, COL12A1, COL15A1, COL16A1, COL21A1, COL28A1, COLEC12, COMP, COPS2, COPS5, COQ3, COQ9, CORO1C, COTL1, COX7A2, CR1L, CRB1, CRH, CRLF1, CRYL1, CSF1, CSF1R, CSRP3, CSTA, CTBS, CTHRC1, CTSA, CTSC, CTSG, CTSK, CTSS, CTTNBP2, CUEDC2, CUL5, CYB5R3, CYBA, CYBB, CYP24A1, CYP2U1, CYP51A1, DAGLB, DAP3, DBN1, DBX1, DCSTAMP, DCUN1D4, DCUN1D5, DDO, DEF6, DENND4A, DEPTOR, DHCR24, DLD, DLGAP2, DLK1, DMP1, DNAAF10, DNAJA1, DNAJC1, DNASE2, DOCK8, DPP8, DSG2, DSTN, DUSP19, DUSP22, DUSP4, DUSP5, DUSP8, EDNRA, EEF1AKMT1, EFHD1, EFHD2, EFR3B, EHHADH, EIF1B, ELFN1, EMB, EMP1, ENO2, ENTPD2, ENTPD6, ENTPD7, ENTREP1, EPM2A, ERBB4, ERG28, ESCO1, EXOSC1, EZR, F10, F13A1, F2RL1, F5, FABP3, FABP4, FAM107B, FAM114A2, FAM13A, FAM174A, FBLN1, FBLN2, FBN2, FBP1, FBP2, FBXL4, FBXO32, FBXO40, FBXO9, FES, FGB, FGF1, FGFR2, FHDC1, FHL1, FKBP10, FLNB, FMOD, FN1, FNDC5, FNIP2, FOSL2, FOXO3, FOXP4, FRMD3, FRY, FSBP, FSD2, FUNDC1, FXYD6, FYB1, GAA, GABBR2, GABRA5, GABRD, GADL1, GALC, GAMT, GANC, GDPD5, GFPT2, GFUS, GGT5, GHR, GIPC2, GJA1, GLB1L, GLIPR1, GLIPR2, GLIS1, GLO1, GLS, GLUL, GMFB, GMIP, GNG5, GNPAT, GPATCH11, GPC1, GPD1, GPD2, GPHN, GPR137B, GPR155, GPR160, GPR65, GPR68, GPRIN3, GPX1, GRAMD4, GRAP, GREB1L, GRHPR, GSDMA, GSTA3, GSTO1, GUSB, HAS2, HCK, HCLS1, HEPH, HERC3, HEXA, HEXB, HHEX, HHIPL1, HHLA2, HIBADH, HIF1A, HIF1AN, HMOX1, HNMT, HOMER2, HOPX, HPD, HPS1, HSF2, HSPB7, HSPBAP1, HTRA1, IDH3A, IFI30, IGF2, IGFBP3, IGFBP4, IL17RA, IL18R1, IL1R1, IL1R2, IL20RA, IL2RG, IL33R, IL5RA, IMPG2, INPP5D, IQGAP2, IRF5, ISCU, ITGA6, ITGB1BP2, ITGB2, ITGBL1, ITPKA, JADE1, JADE2, JCHAIN, JPH3, JSRP1, JUP, KANK4, KAZALD1, KCNC2, KCNJ12, KCNK2, KCTD20, KIF21A, KIF24, KIF26A, KLF15, KLF9, KLHDC4, KLHL22, KLHL24, KLHL31, KLHL33, KLHL38, KLHL40, KPNA2, KPNA7, KY, LAMA3, LAMA5, LAPTM5, LARP1B, LBH, LCAT, LCP1, LCP2, LDHB, LGALS1, LGALS3, LGALSL, LIMA1, LINGO1, LIPA, LIPG, LMCD1, LMF2, LMNB1, LMOD2, LOXL3, LPIN1, LRG1, LRP4, LRRC14B, LRRC39, LRRN1, LSS, LTA4H, LTBP1, LTF, LUZP2, LY86, LYN, MAFF, MAK, MAP1LC3B, MAP2K6, MAP3K6, MAP4K4, MAPKAPK3, MAPRE2, MARCO, MDK, MERTK, METTL6, MFSD12, MGAT5B, MGP, MGST1, MICAL1, MLANA, MME, MMP1, MMP13, MMP27, MMP28, MMP7, MMP9, MOB1A, MOCS1, MOSPD1, MOXD1, MPEG1, MPO, MPP7, MPPE1, MRAS, MS4A15, MSH6, MSMO1, MSN, MSS51, MST1, MTARC2, MTCL1, MTMR7, MTPN, MTRF1, MTX2, MUC7, MUSTN1, MXRA7, MYH1, MYH13, MYH15, MYL2, MYL3, MYLK4, MYO1E, MYO1F, MYO1G, MYO5A, MYO7B, MYOC, MYOF, MYOG, MYOM3, MYOZ2, N4BP2L2, NACAD, NADK, NANOS1, NARF, NBEAL2, NCALD, NCAM1, NCF1, NCF2, NCKAP1L, NCOR2, NDRG1, NDUFAF5, NECAP2, NELL2, NES, NFKBIE, NFKBIZ, NHLRC1, NIBAN2, NIM1K, NINJ1, NMNAT3, NMU, NOD1, NOXO1, NPC2, NPEPL1, NPL, NPNT, NPPA, NPR2, NRBF2, NRCAM, NRGN, NRP2, NRROS, NT5C1A, NT5DC1, NTMT2, NUDT3, OAF, OCSTAMP, OLFML3, OSBP2, OSTF1, OTUD1, P2RX5, P2RY1, P2RY2, P3H1, P3H4, P4HB, PACSIN3, PAK3, PANK4, PARP8, PCMTD1, PCMTD2, PCOLCE2, PCSK1, PCTP, PDE1C, PDE4B, PDE7B, PDLIM1, PDLIM7, PDP1, PDXK, PDZD2, PEX10, PFKFB1, PFKFB3, PFN2, PGM2, PGM2L1, PGM3, PHACTR3, PHGDH, PHKA1, PHLDA2, PHYH, PIK3AP1, PIK3CB, PIK3CD, PIK3IP1, PIK3R3, PIK3R5, PIM1, PINLYP, PITPNM1, PITPNM3, PKD2L2, PKIA, PLA2G15, PLA2G7, PLA2R1, PLCB1, PLCB2, PLCL2, PLIN2, PLOD2, PLPP7, PLS3, PLTP, PLXNC1, PM20D2, POGLUT3, POLA1, PPIB, PPIC, PPP1R1C, PPP1R2, PPP1R27, PPP1R36, PPP1R3A, PPP1R3C, PRCP, PRDX3, PRELID1, PRELID3A, PREX1, PRG4, PRKAA2, PRKCD, PRODH, PROKR2, PROS1, PRRX1, PRUNE2, PSAT1, PSTPIP2, PTAFR, PTGDS, PTK2B, PTK7, PTPN2, PTPN6, PTPRA, PTPRC, PTPRJ, PTTG1IP, PTX3, PVALB, PYCR2, QSOX1, RAB37, RAC2, RAPGEF2, RAPH1, RASGEF1B, RASL10B, RASSF2, RBBP8, RBM20, RBM38, RCAN1, RCAN2, RCBTB2, RERE, RERG, RFTN2, RGCC, RGS14, RGS18, RGS7BP, RGS8, RHOBTB3, RHOC, RHOG, RIN3, RNF130, RNF141, RNF19B, RNH1, RP2, RPS6KA2, RRAD, RRBP1, RRM2, RTF1, RUNX1, RXRA, RYR3, S100A10, S100A11, S100A4, S100A9, SAMSN1, SAT1, SATB1, SBK2, SBNO2, SCNN1A, SCRN3, SDC1, SDHAF3, SDK1, SDK2, SEC14L5, SEC24D, SEC61A1, SELENOO, SELENOP, SEMA7A, SENP6, SEPTIN9, SERPINB10, SERPINB2, SERPINE2, SERPINF2, SERPINH1, SERPINI1, SESN1, SFRP2, SFRP4, SFXN1, SGK3, SH2B2, SH3BGR, SH3BGRL3, SHISA2, SHISA5, SIAH1, SIGLEC1, SIKE1, SIMC1, SIRPA, SIRT5, SLC12A5, SLC12A9, SLC16A6, SLC16A9, SLC1A2, SLC1A6, SLC25A12, SLC25A25, SLC25A30, SLC25A4, SLC29A3, SLC2A3, SLC2A5, SLC2A6, SLC31A1, SLC37A2, SLC38A1, SLC38A10, SLC39A6, SLC49A3, SLC60A2, SLC6A6, SLC6A9, SLC7A1, SLC7A2, SLC7A5, SLC7A6, SLC8B1, SLCO2A1, SLCO6A1, SLURP1, SMAP2, SMPX, SMTN, SOCS3, SOD3, SOX9, SPI1, SPON1, SPP1, SQLE, SRBD1, SRGN, ST14, STAT6, STBD1, STEAP1, STK10, STK17A, STRBP, STT3A, STX17, STXBP5L, STYK1, SUCLG1, SULF1, SUSD1, SYK, SYNDIG1L, SYNGR1, SYNJ2, TAX1BP3, TBX18, TBXAS1, TCIRG1, TENT5B, TFEC, TFRC, TGFB3, TGFBR2, TGM2, TGM4, THBS1, THBS2, THSD7B, THUMPD2, TIAM1, TIGAR, TIMP2, TINAG, TKT, TLN1, TLR4, TLR6, TM2D3, TM4SF19, TMEM117, TMEM123, TMEM154, TMEM255A, TMEM26, TMEM268, TMEM62, TMEM63B, TMOD1, TNC, TNFRSF11A, TNFRSF18, TNFRSF1B, TNFRSF21, TNFSF10, TNRC6B, TOB1, TOM1, TOR4A, TPD52, TPM3, TPM4, TPP2, TPST1, TRIM2, TRIM35, TRIM47, TRIM66, TRNAU1AP, TRPC3, TRPV2, TSHZ2, TTC9, TTR, TUBA4A, TUBA8, TUBB2B, TUBB6, TXN, TXNDC16, UAP1, UAP1L1, UBASH3B, UBE3A, UBR1, UBTD1, UCK1, UCP1, UGDH, ULK1, UNC13D, USP15, USP2, USP32, USP45, VAMP2, VASH2, VAV2, VCAM1, VCAN, VDAC1, VDR, VMP1, VPS8, VWA1, WBP1L, WDFY4, WLS, WNT5B, WWP1, XPR1, YIPF7, ZBED4, ZBTB46, ZDHHC2, ZNF385B, ZNF469, ZNF516, ZYX
Column: 12864_2015_1364_MOESM3_ESM.xlsx-Table_S7_xls-gene

Paper: PMC4414306
